Source: Rummagene, which extracts columns of genes from supplementary tables. Genes are given as human symbols even where the study used another organism, and not in the table's order.

Genes (7): P2RX1, P2RX2, P2RX3, P2RX4, P2RX5, P2RX6, P2RX7
Column: molecules-27-01913.nxml--Gene
Caption: using 5 ng of cDNA for each amplification and including a positive reaction control (**Table 1**)  List of primer sequences and experimental conditions in PCRP2X1P2X2P2X3P2X4P2X5P2X6P2X7P2Y1P2Y2P2Y4P2Y6P2Y11P2Y12P2Y13P2Y14

Paper: PMC8954896
